Source: Rummagene, which extracts columns of genes from supplementary tables. Genes are given as human symbols even where the study used another organism, and not in the table's order.

Genes (5): C6 C5 C12orf57 C9 C7
Column: 41562_2025_2234_MOESM1_ESM.pdf-34-Unnamed_0

Paper: PMC12634430
